Paper: PMC5932564
Source: Rummagene, which extracts columns of genes from supplementary tables. Genes are given as human symbols even where the study used another organism, and not in the table's order.

Column: bgy040_suppl_supplementary_table_s6.xls-Colo_hereditary_gene_symbol-Supplementary_Table_S6_CRC_hereditary_related_gene_list
Caption: any germline mutations predisposed to syCRCs. To assess this, we screened the well-known genes (**Supplementary Table 6**)  Click here for additional data file
Genes (20): APC BMPR1A BRCA1 CDH1 EPCAM EXO1 GALNT12 MLH1 MLH3 MSH2 MSH6 MUTYH NTHL1 PLOD3 PMS1 PMS2 POLD1 POLE SMAD4 TCF7L2
